Paper: PMC11783283
Source: Rummagene, which extracts columns of genes from supplementary tables. Genes are given as human symbols even where the study used another organism, and not in the table's order.

Column: oyae200.nxml-Table_4-Official_gene_symbol
Genes (36): ATG16L1, BST1, BTLA, CARD11, CCL5, CD22, CD24, CD27, CD38, CD40, CD48, CD59, CD8A, DUSP4, FCER1A, FCER2, GZMA, GZMH, HLA-DQA1, IFITM1, IL1B, IL4R, ISG15, KLRB1, KLRC1, LILRA4, LTB, MERTK, MX1, NFATC1, POU2AF1, RORA, SELL, STAT4, TBX21, THY1
